Paper: PMC13563950
Gene lists read by software from the paper's tables and supplementary files (Rummagene). Names were converted to human gene symbols, whatever the organism studied; row order is not kept.

Column: 10020_2026_1544_MOESM1_ESM.docx-6-Name
Genes (20): ACE, ALB, BCHE, CASP3, CAT, CTSB, CTSK, CYP1A1, ESR1, LGALS3, MIF, MME, MMP2, NFKB1, PDGFRB, PKLR, PPARA, PSMB9, STING1, TLR4
